Source: Rummagene, which extracts columns of genes from supplementary tables. Genes are given as human symbols even where the study used another organism, and not in the table's order.

Genes (5): CYLD USP10 USP11 USP16 USP9X
Column: JCB_201703170.nxml--Counteracting_DUB
Caption: by regulating mitosis. Several nonproteolytic functions of CRL3 and CRL4 complexes are now attributed (**Table 1**)  Nonproteolytic ubiquitylation: Selected substrates of E3 ubiquitin ligases that operate in an unperturbed cell cycleUSP11Multiple; not tested for this function—USP10CYLDBRISC complexUSP16USP9X

Paper: PMC5551716
